Source: Rummagene, which extracts columns of genes from supplementary tables. Genes are given as human symbols even where the study used another organism, and not in the table's order.

Genes (5): SLC2A1, SLC2A3, SLC38A1, SLC38A2, SLC38A4
Column: srep44803.nxml--mRNA
Caption: two isoforms of the glucose transporter family (Slc2a1/GLUT1 and Slc2a3/GLUT3) on GD14 and GD17 (**Table 2**)  Levels of placental amino acid and glucose transporters mRNA on GD14 and GD171GD14SNAT1SNAT2SNAT4GLUT1GLUT3

Paper: PMC5359620
